Paper: PMC9092402 (part 1 of 6)
Source: Rummagene, which extracts columns of genes from supplementary tables. Genes are given as human symbols even where the study used another organism, and not in the table's order.

Column: advancesADV2021006410-suppl2.xlsx-Table_S3-Unnamed_8
Caption: Click here for additional data file
Genes (64): AMOT, ASB2, BACH2, BCL2, BCL6, BCL7A, BTG2, CACNA2D1, CASK, CCDC178, CDC14C, CDH18, CDH19, CIITA, CSMD3, CTNND2, CXCR4, CYLC1, DPP10, DTX1, ERBB4, EYS, FCRL1, FHIT, FSTL5, GOT2, GPC6, GPHN, GRHPR, GRID2, GRIK5, IFTAP, IGH, IGLL5, IMMP2L, IRF1, IRF8, KDM7A, KLF2, KLF7, KLHL29, LRFN5, MAD2L1, PAX5, PKHD1, RHOH, RSPO2, SEMA3C, SGK1, SLC16A7, SLC25A21, SLITRK1, SOCS1, SPANXN4, ST6GAL1, TAFA2, TBC1D4, TECRL, TENT5D, TFAP2B, TMSB4X, VRK2, ZFP36L1, ZNF148

Column: advancesADV2021006410-suppl2.xlsx-Table_S4-Supplemental_Table_4_Mutated_genes_in_the_discovery_cohort_n_76
Caption: Click here for additional data file
Genes (162): ACACB, ACSM5, ACTB, ACTG1, ADAMTS20, ADAMTS5, ADAMTS9, ADGRL3, ADGRV1, AHNAK2, ANKRD30A, ARHGEF28, ARID1A, ARID1B, ARID5B, BCL10, BCL2, BCL6, BCL7A, BCOR, BCR, BRWD3, BTG1, BTG2, BTK, CACNA2D1, CARD11, CCDC170, CCND3, CD70, CD79B, CPAMD8, CREBBP, CSMD3, CTNND2, CXCR4, DGKZ, DMXL1, DNAH14, DNAH9, DNM2, DSCAM, DSG1, DSG4, DST, DTX1, DUSP2, EBF1, EEF1A1, EHD1, EP300, ETS1, EZH2, F5, FAS, FAT1, FAT3, FBLN5, FBN2, FOXO1, FRAS1, FSIP2, GABRA1, GABRB2, GNA13, GREB1L, GRM5, GRM7, H1-2, H1-4, H2BC12, H3C2, HMGCLL1, HNRNPD, HNRNPU, IGLL5, IRF8, KCNB1, KCNT2, KLF2, KLHL6, KMT2D, LCOR, LCT, LPCAT3, LRP1B, LRRIQ1, LRRN3, LYST, MBD5, MED12, MEF2B, MEF2C, MICAL2, MORC1, MPDZ, MSL2, MUC12, MUC17, MUC5AC, MYD88, MYH13, MYO10, MYO5C, NALF1, NOTCH2, NRXN1, OBSCN, ODAD1, OGA, OPCML, OSBPL10, PCDH15, PCDH17, PCDHA6, PCLO, PIM1, PLXDC2, POU2AF1, POU2F2, PRKCB, PRLHR, RASSF9, RELN, RRAGC, RYR1, RYR2, SBF1, SCN9A, SEMA5A, SETD1B, SI, SMARCA4, SOCS1, SPEN, SPHKAP, SRSF2, ST6GAL2, STAT6, SVEP1, SYK, TACC2, TAGAP, TBC1D8B, TBL1XR1, TCL1A, TLN2, TMSB4X, TNFAIP3, TNFRSF14, TP53, TRDN, TRPC5, TRPM3, TTN, UBE2A, USH2A, VMA21, ZEB2, ZFPM2, ZNF608, ZNF804B

Column: advancesADV2021006410-suppl2.xlsx-Table_S6-Supplemental_Table_6_Mutated_genes_in_HBsAg_FLs_n_27
Caption: Click here for additional data file
Genes (30): ARID1A, BCL10, BCL7A, BTG1, BTG2, CD79B, DUSP2, EP300, EZH2, FAS, H1-2, H1-4, IRF8, ITGA2, KLF2, KMT2D, LYN, PIM1, POU2F2, SETD2, SOCS1, SYK, TAGAP, TBL1XR1, TMSB4X, TNFAIP3, TNFRSF14, TP53, UBE2A, ZFP36L1

Column: advancesADV2021006410-suppl2.xlsx-Table_S9-Unnamed_2
Caption: Click here for additional data file
Genes (187): AADAC, AAMP, ABAT, ABCA3, ABCB7, ABCD2, ABCF1, ABL2, ABO, ACACB, ACADL, ACADVL, ACAN, ACHE, ACP2, ACRV1, ACTA1, ACTA2, ACTG1, ACTN2, ACVRL1, ACYP2, ADAM8, ADARB2, ADCY3, ADCY8, ADCYAP1R1, ADD1, ADH1B, ADH5, ADM, ADORA3, ADRA1D, ADRA2B, ADSL, ADSS2, AFM, AGTR2, AHCY, AIF1, AIRE, AK1, AK2, ALAS2, ALCAM, ALDOC, ALOX12, ALOX15, ALPI, ALPL, AMBN, AMHR2, AMPD1, ANGPT2, ANXA3, AP1G1, APAF1, APBB1, APLNR, APOC3, ARAF, ARCN1, ARF4, ARG1, ARHGAP6, ARL1, ART1, ASGR2, ATIC, ATP5PF, ATP6V1C1, AVP, AZU1, BAD, BDKRB2, BGN, BIK, BLK, BMPR1A, BMX, BUB1B, C1QA, C3AR1, CA1, CA4, CA6, CA8, CACNB1, CALM1, CALML3, CAMLG, CASP5, CASP8, CAV3, CBR3, CCNG1, CCNT2, CCR3, CCR4, CCR7, CD19, CD1A, CD1B, CD1C, CD2, CD27, CD28, CD34, CD3D, CD3E, CD3G, CD4, CD40LG, CD5, CD6, CD70, CD80, CD8A, CD8B, CDH15, CDH6, CDK1, CDK4, CDKN1C, CEACAM3, CEACAM8, CENPA, CHD4, CHRNE, CLC, CLCN7, CLDN4, CLK1, CNN1, COL10A1, COPA, COPB1, COX10, COX6C, CRHBP, CSHL1, CSNK1A1, CTLA4, CXCR5, DCT, DCTD, DHX8, DSG3, ENTPD2, EPHA3, EVC, F3, FASLG, FCER1A, FCN1, FGF7, FLNB, FLT1, FLT3, FLT4, FXN, GJA4, GP1BA, GPR15, GZMB, GZMH, GZMK, HTR7, IFNG, IL2RB, IL5, KLRD1, KRIT1, MS4A2, MS4A3, NQO1, PHKG1, RERE, RHOA, RPN2, RUNX2, SCGB2A2, SFN, SLC25A20, TNFRSF17, TNFSF8, TOR1A

Column: advancesADV2021006410-suppl2.xlsx-Table_S9-Unnamed_3
Caption: Click here for additional data file
Genes (243): ABCD1, ABCD2, ACACB, ACADL, ACADS, ACADVL, ACAN, ACAT1, ACE, ACP2, ACP5, ACTA1, ACTG2, ACTL6A, ACTN2, ACVR2B, ADCY2, ADCY3, ADCY8, ADH1A, ADH1B, ADH5, ADORA1, ADPRH, ADRA1B, ADRA2A, ADRA2B, ADSS2, AGTR2, AIF1, AK1, ALAS2, ALCAM, ALDOA, ALDOC, ALK, ALOX12, ALOX15, ALOX15B, ALPL, AMD1, AMHR2, AMPD1, ANGPT2, ANXA1, ANXA11, ANXA3, AP1B1, AP1S1, APAF1, APOA1, AQP9, ARF4, ARF5, ARHGAP6, ARL1, ARR3, ARSB, ART4, ASGR2, ASPA, ATOX1, ATP1A2, ATP1A3, ATP2A2, ATP5MC3, ATP5PF, AVP, AZU1, BAD, BCS1L, BLK, BMP3, BMP8B, BMPR1A, BMX, BRCA1, BST2, BTK, C1QA, C1QB, C7, C8G, CA1, CA4, CA6, CALM1, CALML3, CAPN3, CAPZB, CASP5, CASP8, CASQ2, CBL, CBR3, CCNB1, CCNT2, CCR4, CCR7, CCR8, CD19, CD1A, CD1B, CD1C, CD1E, CD2, CD247, CD27, CD28, CD33, CD37, CD3E, CD3G, CD4, CD40LG, CD48, CD5, CD52, CD5L, CD6, CD7, CD72, CD79A, CD86, CD8A, CD8B, CDC27, CDH15, CDH16, CDH3, CDK4, CDKN1C, CEACAM3, CEBPE, CENPE, CETN2, CETP, CFAP410, CHIT1, CHRNE, CLC, CLCN1, CLCN2, CLDN4, COL11A1, COL17A1, COMP, COPA, COPB1, COX6C, CPA3, CRHBP, CRYGD, CSF2, CSF3R, CSHL1, CSTA, CSTF1, CTLA4, CTSW, CX3CR1, CXCR3, CXCR5, CYC1, DDOST, DEFA4, DLAT, DNASE1L3, DNTT, DPT, DRP2, DSC2, DVL1, EDN2, EEF1D, ELN, ENTPD3, EPB42, EVC, EXTL1, F13A1, F2RL2, F3, FASLG, FCAR, FCGR3B, FCN1, FGR, FKTN, FLT3, FLT4, FMO1, FTL, FUT7, GATA1, GDNF, GIPR, GJA4, GJB5, GNG3, GP1BA, GPR25, GZMA, GZMB, GZMH, HAS1, HBD, HYAL2, IFNG, IL13, IL1A, IL2RA, IL2RB, IL3RA, IL5, KLRD1, LAG3, LGALS1, LPAR4, MLANA, MMP17, MS4A1, MS4A2, MS4A3, NCR1, NPY5R, PCCB, PF4V1, PHKG1, PRMT2, PTGDR, RARA, RHOA, SELE, SFN, SLAMF1, SLC25A6, SLC31A1, SMAD5, TACSTD2, TIE1, TNFRSF17, TNFRSF8

Column: advancesADV2021006410-suppl2.xlsx-Table_S9-Unnamed_4
Caption: Click here for additional data file
Genes (275): ABCD1, ACAT1, ACP5, ACTN2, ADH1A, ADH1C, ADH5, ADH6, ADRA2A, ADRA2B, ADSL, AEBP1, AGXT, AK1, ALCAM, ALDH1A3, ALDH9A1, ALDOA, ALDOC, ALK, ALOX15B, ALPL, AMD1, AMPD1, ANK2, ANXA1, ANXA11, ANXA2, ANXA3, ANXA5, ANXA7, AP2A2, AP2S1, APLP1, APOA1, APOC3, AQP8, ARCN1, ARF4, ARHGAP6, ARL1, ARNT, ARSB, ART3, ART4, ARVCF, ASGR2, ASPA, ATOH1, ATP1B1, ATP1B2, ATP5MC3, ATP5PF, ATP6V0C, ATP6V1A, ATR, AVP, AZU1, BARD1, BCL2L11, BEST1, BGN, BIRC5, BLK, BMP3, BMPR1A, BMX, BNIP2, BPI, BUB1, C1QA, C1QB, C6, C7, C8G, CA4, CACNA1B, CACNA1C, CACNA1F, CACNB1, CALR, CAPN3, CASP5, CASP8, CCKAR, CCL13, CCNC, CCNT1, CCR3, CCR4, CCR8, CCT6A, CD19, CD1A, CD1B, CD1C, CD1E, CD2, CD22, CD247, CD27, CD28, CD34, CD37, CD3D, CD3E, CD3G, CD4, CD40LG, CD48, CD5, CD53, CD5L, CD6, CD7, CD70, CD72, CD79B, CD80, CD86, CD8A, CD8B, CDH15, CDK7, CDKN1C, CEACAM3, CEACAM4, CENPF, CFAP410, CFP, CHD4, CHRNG, CLC, CLEC1A, CNN1, CNTFR, COL10A1, COL17A1, COMP, COPB1, CPA3, CR1, CRHBP, CSF1, CSF1R, CSF2, CSNK1A1, CSTA, CTLA4, CTSW, CX3CR1, CXCR1, CXCR5, CYBB, CYP19A1, DBI, DCTD, DLAT, DNA2, DNAJB1, DNASE1L3, DNTT, DSC1, DSC2, DSG3, DYNC1LI2, EDN2, EEF1D, ELF3, ELN, EPB42, ERG, F13A1, FABP7, FASLG, FCAR, FCER1A, FCER2, FCGR3B, FCN1, FDX1, FGB, FGR, FKBP2, FKTN, FLNB, FLT1, FLT3, FLT4, FMNL1, FOXD1, FUT7, FXN, GABRR2, GGCX, GIPR, GJA3, GLB1, GP1BA, GPD1, GPR183, GPR27, GRB7, GSDME, GSTM5, GYPA, GZMB, GZMK, H3-3B, HAS1, HBD, HLA-DOA, HTR2A, HTR2B, IFNG, IGLL1, IL12B, IL13, IL16, IL2RA, IL5, INSM1, KCNN3, KDR, KIF22, KLRD1, KRT5, LAG3, LIM2, MAD2L1, MAPK12, MAPK14, MLANA, MS4A1, MS4A3, MUSK, MYF5, NDUFS4, PF4V1, PHKG1, PI4KB, PLA2G5, PLCL1, PLS3, PNMT, PRB3, PRSS8, PTGDR, PTPN4, RANGAP1, RARA, RHAG, RHOA, RHOC, RHOG, S100G, SELE, SELP, SELPLG, SFN, SLC25A6, SMAD5, SNRPC, SPTAN1, SSR1, SSX5, TACSTD2, TATDN2, TIE1, TNFRSF8, TNFSF8, TOR1A, TRPM1, VWF, XCL1

Column: advancesADV2021006410-suppl2.xlsx-Table_S9-Unnamed_5
Caption: Click here for additional data file
Genes (303): ABCD1, ADH1A, ADH1B, ADH1C, ADH6, ADPRH, AFM, AKT2, ALCAM, ALK, ALOX15B, AMPD1, ANGPT2, ANXA1, ANXA11, ANXA5, ANXA7, AP1M2, AP2M1, AP2S1, APOC3, APOD, ARF1, ARF4, ARF5, ARHGAP4, ARHGAP6, ARL1, ARPC1A, ART1, ART4, ARVCF, ASPA, ATF1, ATP1A3, ATP1B3, ATP2B2, ATP5MC1, ATP5PF, ATP6V0A1, ATP6V0C, ATP6V1A, ATP6V1C1, ATP6V1E1, AVP, BAG2, BCL2A1, BGN, BMP8B, BMPR1A, BMX, BPI, BRCA1, BUB1, BYSL, C7, C8A, CA4, CACNA1B, CACNA1C, CACNA1F, CACNB1, CALML3, CAMLG, CAPN3, CAPRIN1, CASP8, CASQ2, CBL, CCL13, CCL17, CCL21, CCL8, CCNA2, CCR3, CCR4, CCR6, CCR7, CCR8, CD19, CD1A, CD1B, CD1C, CD1E, CD2, CD22, CD247, CD27, CD28, CD37, CD3D, CD3E, CD3G, CD4, CD40LG, CD5, CD52, CD5L, CD6, CD7, CD79A, CD79B, CD80, CD8A, CD8B, CDH15, CDH9, CDKL5, CENPE, CHRNB2, CHRNE, CLDN5, CNN1, COL11A1, COL4A1, COMP, COPA, CPA3, CRHBP, CRX, CSF2RB, CSHL1, CSTA, CTLA4, CTSG, CTSK, CTSW, CX3CR1, CXCL9, CXCR1, CXCR2, CXCR3, CXCR5, CYP19A1, CYP27B1, DAB1, DBI, DCTD, DCTN1, DDOST, DDX1, DEFA4, DES, DHX15, DIDO1, DLAT, DNAJB1, DNTT, DPAGT1, DPT, DR1, DRP2, DSC1, DSC3, DSG3, DYNC1LI2, EFNA1, EIF3E, ENTPD2, EPS15, EPYC, ERCC1, ERG, ERN1, EXTL1, F3, FABP7, FCAR, FCER2, FCGR3B, FCN1, FDX1, FGF7, FKTN, FLT3, FOLR2, FOXC2, FOXF1, FPR2, FPR3, FZD2, GAPDH, GDNF, GJA3, GJB5, GLG1, GNLY, GPD1, GPLD1, GPR15, GPR25, GRIK4, GSTM5, GYPA, GYPB, GYPE, GZMB, GZMK, GZMM, H2BC3, H3C1, HCRTR1, HDC, HDLBP, HEXA, HIC1, HOXA11, HP, HTR7, HUS1, HYAL2, IDH3A, IGLL1, IL12B, IL13, IL16, IL18RAP, IL1A, IL3RA, IRF3, IRF4, ISLR, ITGB4, ITK, KCNQ2, KDR, KEL, KIF22, KRT1, KRT14, KRT2, LAD1, LAG3, LBP, LPAR4, LTC4S, MAD2L1, MASP1, MPL, MPO, MS4A1, MS4A3, MSR1, MUSK, MYBPH, MYH7, NCR1, NFATC4, NMUR1, NR2E3, OCA2, ODC1, P2RX1, PCNT, PDE6G, PDE6H, PLA2G1B, PLCL1, PLP2, PLS3, PNOC, POLR2G, PPM1B, PRF1, PRKAG1, PRSS8, PSMD3, PTGDR, PTPN4, PTPRCAP, RANGAP1, RARA, RGS1, RHOC, RHOG, RNASE2, S100A12, S100B, SELE, SELP, SFN, SGCA, SLC25A20, SLPI, SMARCC2, SOD1, SOX18, SPIB, SPTA1, SYPL1, TACSTD2, TEK, TIE1, TMED1, TMEM11, TNFRSF17, TNFSF8, TOR1A, TRADD, TSPO, VWF, XCL1, ZNF236

Column: advancesADV2021006410-suppl2.xlsx-Table_S9-Unnamed_6
Caption: Click here for additional data file
Genes (311): ABCD1, ADH1B, ADH1C, ADRA1A, AFM, AGT, ANXA2, ANXA3, ANXA5, ANXA7, APOC3, AQP8, ARF4, ARHGAP6, ARHGEF15, ARID3A, ARNT, ARSB, ART1, ART3, ASGR2, ASPA, ATF6B, ATOX1, ATP1B1, ATP1B2, ATP1B3, ATP2A2, ATP5PF, ATP6V0C, ATP6V1A, ATP6V1C1, ATP6V1G2, ATP7B, AURKA, AVP, AVPR1A, B3GNT3, BCL2L11, BEST1, BLVRA, BMP8B, BMPR1A, BMX, BPI, BST1, BTF3, BTK, BUB1B, BUB3, C1QA, C1QB, C1S, C3AR1, C8G, CACNA1C, CACNB3, CAD, CAMP, CAPN3, CAPZB, CASP10, CASP5, CASP8, CAV2, CCL13, CCL17, CCL18, CCL22, CCNA2, CCNF, CCR7, CCR8, CD19, CD1B, CD1C, CD1E, CD22, CD27, CD28, CD300C, CD37, CD3E, CD3G, CD40LG, CD5, CD52, CD63, CD72, CD79A, CD80, CD8A, CD8B, CDH3, CDH9, CDKL5, CEACAM1, CEACAM3, CEBPE, CENPA, CETP, CFP, CHIT1, CKM, CLDN5, CLEC3B, CLIP1, CLTA, COL19A1, COL1A1, COLEC10, COPA, COX4I1, CPA3, CPE, CRHBP, CRYGD, CSNK1A1, CSNK1D, CTLA4, CTSK, CX3CR1, CXCR2, CXCR6, CYP19A1, CYP27B1, DAB1, DBI, DCC, DCTN1, DDOST, DDX10, DDX3X, DEFA4, DHX15, DLAT, DNTT, DR1, DSC1, DSC3, DSG3, DYNC1LI2, EEF1D, EGFR, ELK1, EPB42, EPYC, ERG, ERN1, FABP7, FANCG, FBL, FCER1A, FCN1, FDX1, FEN1, FGF7, FGR, FKBP2, FLT3, FOLR2, FOXC2, FOXD1, FPR2, FPR3, FTL, GIPR, GJB5, GLG1, GNG3, GPC4, GPD1, GPR15, GPR27, GRSF1, GSTM5, GUCA1A, GYPB, GYPE, GZMB, GZMK, H2BC3, H3-3B, H3C1, HADHA, HAND2, HAS1, HBB, HBD, HBEGF, HDC, HEXB, HLA-DQA1, HMOX2, HOXA3, HOXD1, HP, HPGDS, HSPA6, HTR2B, HYAL2, IGLL1, IL2RA, IL2RB, IL3RA, IL5RA, INPP4A, IRF4, ISLR, ITGB4, ITGB6, ITK, JAK3, KALRN, KCNA5, KCNJ13, KCNN3, KDR, KLRD1, KRT1, KRT2, KRT6B, LAMA5, LAMP1, LBP, LY9, LYL1, LZTR1, MEFV, MLLT1, MMP17, MMP19, MNAT1, MPL, MS4A1, MS4A3, MYF5, MYL1, MYL4, MYO16, MYOG, NCK1, NCR1, NEUROD2, NPAT, NPR1, NTRK1, NUBP1, NXT1, P2RX1, PF4V1, PFN2, PGLYRP1, PHOX2A, PKD2L1, PLCG1, PLCL1, PLIN1, PLS3, POU2F2, PPM1B, PRELP, PSMA6, PTGDR, PTGIR, RAPGEF1, RBL2, REV1, RGS13, RHOA, ROBO4, RPL10, RRM2, RUVBL2, S100A10, S100B, SCT, SELE, SELP, SERPINB5, SFN, SGCD, SIM1, SLPI, SMAD2, SNRPC, SOX10, SPIB, SSR4, SSX3, STAM, STXBP2, SYPL1, TACSTD2, TIE1, TKTL1, TMED7, TNFRSF13B, TNFRSF17, TNFSF8, TNXB, TP53TG5, TSPO, UPK3A, VWF, XCL1, XIAP, ZAP70, ZMYM4, ZNF16, ZNF236

Column: advancesADV2021006410-suppl2.xlsx-Table_S9-Unnamed_7
Caption: Click here for additional data file
Genes (336): ACE, ADAMTS12, ADAMTS8, ADH1C, AFM, AGT, AGTR2, AGXT, ALDH1A2, ANXA2, ANXA3, AP1M2, APOC3, ARCN1, ARF3, ARHGAP6, ARHGEF15, ARL2, ARSA, ART3, ASGR2, ATOX1, ATP1A2, ATP1B2, ATP2A2, ATP2A3, ATP6V0A1, ATP6V0C, ATP6V1C1, AVPR1A, BAD, BAG2, BCL2A1, BGN, BLK, BMP8B, BPI, BRCA1, BTF3, BTK, BTN2A1, BYSL, C1QA, C1QB, C1S, C3AR1, CA8, CACNA1C, CACNA1E, CALM1, CALR, CAMLG, CAPN3, CAST, CAV1, CAV2, CBLC, CCL13, CCL17, CCL18, CCL23, CCL8, CCNF, CCR6, CCR7, CD163, CD180, CD19, CD1A, CD1C, CD1E, CD2, CD22, CD34, CD37, CD3G, CD4, CD40LG, CD48, CD5, CD52, CD6, CD63, CD7, CD72, CD79A, CD79B, CD80, CD86, CD8A, CD8B, CD9, CDC20, CDH11, CDH9, CDK2AP1, CEACAM8, CENPI, CETP, CFAP410, CFP, CHIT1, CHRNB2, CLC, CLCN7, CLDN5, CLEC1B, CNMD, CNR1, COL14A1, COL17A1, COL19A1, COL1A2, COL3A1, COLQ, COPB1, COXFA4, CPA3, CRABP1, CRHBP, CSF3R, CSNK1G3, CTLA4, CTSG, CX3CR1, CXCR1, CXCR2, CXCR3, DAGLA, DDX47, DEFA5, DHX9, DIPK2B, DNAJB1, DNASE1L3, DNTT, DOLK, DPAGT1, DPT, DSC1, DSC3, DSG3, EDN2, EEF1D, EFNB1, EIF2B2, EIF4E2, ENTPD2, EPYC, ERCC1, ERCC3, ERCC8, ERG, ERN1, ESR2, EVPL, F3, FCAR, FCER1A, FCGR3B, FDPS, FEN1, FGR, FKTN, FLT3, FMO2, FOLR2, FPR2, FXN, GDF5, GGCX, GIPR, GJB5, GNAS, GOLGA3, GOLGA4, GPC4, GPD1, GPR15, GPR171, GPR25, GPR27, GPR4, GRIA3, GRSF1, GSTM5, GYPE, GZMA, GZMH, H4C6, HAND2, HAS1, HAUS3, HBB, HDC, HEXA, HIC1, HK3, HMBS, HOXA11, HOXA7, HPD, HS3ST2, HSPA6, HTR2A, HYAL2, IDH3A, IGLL1, IL12B, IL18RAP, IL1A, IL2RB, IL5RA, IPCEF1, IPO5, IRF3, ISLR, ITGAX, ITGB6, JAK3, KALRN, KCNA2, KCNA5, KCNJ1, KCNMB1, KCNN3, KLF1, KLRD1, KRT1, KRT7, L1TD1, LBP, LHX1, LILRA1, LPAR4, MAK, MASP1, MBD4, MCF2L2, MED1, MMP19, MMRN1, MPL, MPO, MRPS2, MS4A1, MS4A2, MS4A3, MSTN, MYBPC2, MYBPH, MYL1, MYL4, MYOD1, MYOM1, NCAPD3, NCR1, NDUFA8, NDUFA9, NFATC4, NFKB1, NMUR1, NOVA2, NPAS1, NPAT, OCA2, OGN, OXA1L, P2RY13, PCCB, PCDH8, PCDHA2, PGLYRP1, PKP4, PLIN1, PLS3, PNMT, PNOC, PNP, POLD2, POLE2, PPP1R1A, PRELP, PRKAG1, PRMT2, PRSS8, PSD, PTK6, PTPN6, PTTG1IP, RAPSN, RBMS1, RGS6, RHOC, RNASE2, RNF216, RNGTT, ROBO4, RPL3L, RPS19, RRAS2, SACM1L, SELP, SERPINI2, SFN, SGCA, SH2D1A, SLAMF1, SLC1A7, SNPH, SNX2, SOX10, SOX15, SPIB, SSR4, STAM, STAP1, SYCP1, TBCC, TGM5, TIE1, TKTL1, TNC, TNFSF18, TNFSF8, TNP2, TPM3, TRADD, TSPO, TTN, TYR, UCP3, VENTX, VPREB1, VWF, WRAP53

Column: advancesADV2021006410-suppl2.xlsx-Table_S9-Unnamed_8
Caption: Click here for additional data file
Genes (346): ABCA6, ACTL6B, ADAMDEC1, AFM, AGXT, AHSG, AIMP1, ALDH1A2, ALDOB, ANKRD55, ARF4, ARG1, ARHGEF15, ARL1, ASTE1, ATF1, ATP1A2, ATP2A1, ATP2A3, ATP2B2, ATP2B3, ATP5MC1, ATP6V1A, ATP6V1C1, ATP6V1E1, AUP1, BAG3, BMP4, BMP8B, BMPR1A, BNIP2, BPI, BTK, BUB1, C11orf16, C1QB, C3AR1, C4BPA, C7, C8G, CACNB1, CACNB4, CALR, CAMK2A, CAMLG, CAMP, CASP10, CAV1, CBLC, CCL13, CCL17, CCL18, CCL19, CCL24, CCNG1, CCR3, CCR4, CCR7, CCR9, CD19, CD1E, CD2, CD22, CD247, CD27, CD28, CD2AP, CD37, CD3D, CD40LG, CD48, CD5, CD6, CD63, CD72, CD79A, CD79B, CD80, CD86, CD8B, CD9, CDK1, CDK4, CDKN3, CEACAM1, CEBPE, CEP55, CETN2, CETP, CFP, CLC, CLDN5, CLEC10A, CLEC11A, CLNS1A, CLU, COL14A1, COL3A1, COL4A1, COXFA4, CPA3, CPE, CRHBP, CRMP1, CRTAM, CRYGD, CSF2RB, CSNK1D, CSTA, CTLA4, CTNNA3, CTNNBL1, CTSW, CUL7, CXCR1, CXCR2, CXCR6, CYP19A1, DCTN1, DENND1A, DNAJB1, DNAJB14, DNMT1, DNTT, DPT, DRG2, DSG3, DUSP8, EFNA2, ELANE, ELK1, EMCN, EPCAM, EPHB2, ERCC8, EREG, ERG, ESYT1, FCAR, FCER1A, FCGR3B, FEZ2, FGFBP1, FIBP, FKBP15, FKBP2, FKTN, FLT4, FOXC2, FOXD2, FPR2, FPR3, FTL, FZD2, GABRA6, GJB3, GLRX5, GLUD1, GNLY, GOLGA4, GP6, GPR137B, GPR15, GPR171, GPR25, GPR3, GRK6, GRM6, GRSF1, GSTM5, GTF3C1, GYPA, GZMB, GZMH, GZMK, GZMM, HAND2, HAS1, HBB, HBD, HDAC6, HDC, HDLBP, HES2, HIC1, HLA-DQB2, HNRNPAB, HNRNPL, HOXA10, HOXD1, HS3ST2, HSF4, HTR2B, HTR3A, IBSP, ICOS, IDUA, IGBP1, IL16, IL18RAP, IL1A, IL2RA, IL5RA, INHBC, IPCEF1, ITGA9, ITGAX, KCNA5, KDR, KIF26B, KIF5A, KLHL26, KLRB1, KLRD1, KPNB1, KRT2, KRT6A, KRT6B, KSR1, LAD1, LAG3, LAIR2, LAPTM4B, LBP, LIM2, LIMS1, LPAR4, LRP2BP, LRP4, LY6H, LY86, LY9, MBD4, MEFV, MICB, MMP25, MMRN1, MMRN2, MS4A1, MSR1, MTRF1, MYBPC1, MYCT1, MYF5, MYL11, MYL4, MYOG, NCKAP1, NCR1, NDUFS5, NFATC4, NMUR1, NR2F6, NUP98, NXT1, OGN, P4HB, PARN, PCNT, PDE6G, PGK1, PHLDA2, PIR, PKD2L1, PKMYT1, PLA2G5, PLCL1, PLIN1, PLP2, PLXDC1, PNMT, PNOC, PPM1G, PPP2R1B, PPWD1, PRDM4, PRELP, PREPL, PRG2, PRKG1, PRTN3, PTGDR, PTPN6, RAD17, RALA, RAPSN, RARA, RBL2, RGS11, RGS6, RGS9, RHOA, RHOC, RHOG, RNGTT, ROBO4, RPA3, RRP1B, RUNX1, RUNX3, RYR3, S100A12, S1PR2, SCAMP2, SCT, SDC4, SEC14L5, SEMA3F, SEMA6B, SERPINH1, SFN, SHQ1, SIM1, SLC1A2, SLC4A1, SP140, SPATS2, SPIB, SPTAN1, SSR1, STAR, STUB1, SULT2B1, TACO1, TCL1A, TCOF1, TEC, TF, TFCP2, TLR7, TNFRSF8, TNFSF18, TP53TG5, TPP1, TRAF1, TREM1, TRIM27, TSPAN32, TSPO, TYRP1, UFC1, VPREB3, VPS52, VWF, ZNF236, ZNRF4

Column: advancesADV2021006410-suppl2.xlsx-Table_S9-Unnamed_9
Caption: Click here for additional data file
Genes (365): ABTB2, ACD, ACSBG1, ADAMDEC1, ADAMTS12, ADAMTSL2, ADIPOQ, AHSG, AHSP, ALB, ALDH1A2, ALDH2, AP1M2, APOF, ARHGAP6, ARHGEF15, ARL1, ARNT, ARPC5L, ART4, ASTE1, ATP1B3, ATP2A1, ATP2B2, ATP5PF, ATP6V0A1, ATP6V0C, ATP6V1G2, BAG2, BANP, BEST1, BLVRA, BMX, BNIP2, BTF3, BTNL8, C1QA, C3AR1, C8G, CA1, CA3, CACNA1C, CALB1, CAMKV, CAPN2, CAPN3, CASP10, CASP5, CASQ1, CAV1, CAV2, CAV3, CCL13, CCL17, CCL19, CCL22, CCL23, CCR1, CCR3, CCR4, CCR6, CCR7, CCR8, CD160, CD209, CD22, CD247, CD28, CD33, CD34, CD37, CD3G, CD40LG, CD48, CD53, CD63, CD7, CD70, CD72, CD79A, CD86, CD93, CDH6, CDK1, CDK2, CEACAM8, CENPF, CEP55, CETN2, CFP, CHIT1, CISD1, CLCN7, CLEC1A, CLEC1B, CLNS1A, CLTA, CNN1, COL10A1, COL14A1, COL5A1, COX4I1, CRABP1, CRH, CRHBP, CRTAM, CRYGD, CSF2RB, CSF3R, CSNK1G3, CTBP1, CTLA4, CTRB2, CTSG, CTSW, CXCL9, CXCR2, CXCR6, CYP27B1, DAB1, DDX3X, DEFA4, DERL2, DNAJA2, DNAJB1, DNAJB14, DNAJC4, DNASE1L3, DSC1, DYNC1LI2, DYNLT1, EBF2, ELN, ELP3, EMCN, ENO1, EPCAM, EREG, EVPL, EXTL1, F13A1, FAM124B, FARP2, FAT2, FCER1A, FCRL2, FGF7, FGF8, FGL2, FH, FLT1, FLT3, FLT4, FOXD1, FOXM1, FPR2, FUS, GABRR2, GCK, GEMIN7, GFRA2, GGA2, GJB5, GLI2, GMIP, GOLGA1, GOLGB1, GP6, GPR27, GPR3, GRM7, GSTM5, GTF3C1, GYPA, GYPB, GZMB, GZMH, GZMK, H1-1, H2BC3, HBD, HIC1, HIF1A, HK3, HLA-DQA1, HLA-DQB2, HLCS, HMGB2, HNRNPL, HOXA11, HOXA3, HPGDS, HRC, HS3ST3B1, HTR1B, HYAL2, ICOS, IFNG, IGLL1, IL10RA, IL1A, IMPACT, INHBC, ISLR, ITGA2B, ITGB4, ITK, JAG2, KANK3, KCNK13, KCNK7, KCNN3, KLRG1, KRT1, KRT7, LAG3, LAMA3, LHX1, LILRB2, LONP1, LPAR4, LTA, LTF, LTK, LY6D, LY9, MAP3K7, MAPK3, MED1, MEFV, MFAP3, MGAT5, MMP19, MMRN1, MMRN2, MNDA, MORF4L2, MPL, MS4A1, MS4A2, MS4A6A, MTRF1, MYBL2, MYH7, MYL11, MYL4, MYO15A, NCAN, NCR1, NDFIP1, NDUFS5, NUP37, P2RY13, P2RY14, PARP11, PAX5, PCNT, PDE1B, PGK1, PHF20, PHF3, PI3, PITPNA, PLA2G1B, PLCG1, PLIN1, PLS3, PNOC, PNP, POLDIP3, POLE2, POLR2G, POU3F3, PPP1R1A, PPP2R1B, PRB3, PRELP, PRF1, PRG2, PRKG2, PSG11, PSMA6, PTGER3, PTPN4, PTTG1, RAB25, RAB7A, RAD17, RAG2, RANGAP1, RAPSN, RBL2, RBMS1, RGS1, RGS13, RHAG, RING1, RNASE2, RNF7, ROBO4, RPLP2, RUNX1, RUNX2, S100A12, S100G, S1PR2, SCAMP3, SCARF1, SCT, SEC24A, SH2D1A, SH3BP2, SIT1, SLAMF1, SLC11A1, SLC16A6, SLC31A1, SLC4A1, SLC66A1, SLCO5A1, SLPI, SNED1, SNX2, SOX10, SOX15, SP140, SPIB, SSR1, SSTR3, STAG3, STAM, STAR, STIL, TACSTD2, TBC1D5, TBX21, TBX4, TCL1A, TF, TIE1, TLL2, TLR7, TMEM212, TMEM39B, TNFRSF13B, TNFRSF17, TNFSF11, TNXB, TOMM20, TPSAB1, TRAF3, TRAPPC2L, TREM2, TSPO, TUBB1, TYR, UBA5, UNG, USO1, VPREB3, VWF, ZDHHC18, ZNF197, ZNF394, ZNF408

Column: advancesADV2021006410-suppl2.xlsx-Table_S9-Unnamed_10
Caption: Click here for additional data file
Genes (354): ABCF2, ACTR3, ADAMTS12, ADIPOQ, AHSP, ALB, ALDH2, ALDH3A2, ALDOB, AMBP, AMZ2, AP2M1, ARHGAP15, ARL1, ARL8B, ARR3, ARSB, ASAP2, ATP6V1E1, ATP6V1G2, BLVRA, BMP8B, BMX, BYSL, C1QA, C1QB, C3AR1, CA3, CA8, CACNA1C, CACNA1S, CAMK2B, CAMLG, CASP10, CASP8, CASQ1, CASQ2, CAST, CCL13, CCL17, CCL19, CCL22, CCL24, CCL25, CCNC, CCNG1, CCR1, CCR3, CCR4, CCR6, CCR7, CD180, CD209, CD22, CD27, CD34, CD40LG, CD52, CD53, CD7, CD72, CD79A, CD79B, CD9, CD93, CD96, CDC25C, CDC50B, CDC5L, CDH11, CDH6, CDK9, CDKL5, CEPT1, CETP, CFP, CHEK1, CHMP7, CIAPIN1, CILP, CLC, CLCA2, CLCN7, CLEC10A, CLEC1A, CLEC1B, COL14A1, COL19A1, COL1A1, COL6A1, COL6A3, COLQ, COMP, COX5B, CPA3, CRMP1, CRTAM, CRYGD, CSF3R, CSNK2A2, CTLA4, CTNNA1, CTSG, CTSW, CXCR2, CYBB, DAD1, DAGLA, DDX5, DEFA4, DENR, DLEC1, DMWD, DNAJB1, DNASE1L3, DNMT1, DNTT, DOC2B, DPP8, DPYS, DSC3, DSP, EBF2, EIF2B2, EIF4G2, EIF5, EMCN, ENTPD1, EPN2, EPX, ERCC3, ERG, ERLIN1, ERN1, ESYT1, EXOC1, EXT2, F13A1, FAT2, FBXL8, FCAR, FCER2, FCRL2, FGR, FKTN, FLT1, FLT3, FOXC2, FSCN2, GDF10, GIPR, GJA4, GJB3, GNG3, GOLGA4, GPI, GPLD1, GPN3, GPR137B, GPR18, GPR3, GPR4, GRK6, GSG1, GYPE, GZMB, GZMH, GZMK, H1-3, H3-3B, H4C3, HAMP, HAND2, HAS1, HBD, HEXA, HMBS, HOXB8, HPGDS, HS3ST3B1, HTR2B, HYAL2, IBSP, ICOS, IFNG, IFRD2, IGLL1, IKZF4, IL17B, IL2RB, IMPDH1, IPO7, IRF6, ISLR, ITGB6, ITGB7, ITIH3, ITIH4, JAK3, KANK3, KCNAB2, KCNJ1, KCNK10, KIF20A, KRT1, KRT5, KRT6B, KSR1, LAD1, LAMB3, LGALS1, LILRA5, LILRB2, LILRB4, LIMS1, LMTK1, LSM2, LTC4S, LYST, MBD4, MCF2L2, MCTS1, MEFV, MGAT2, MICB, MLH3, MMP11, MMRN2, MPHOSPH6, MPO, MRPS2, MS4A6A, MUSK, MYL1, MYOM1, NCK1, NCKAP1, NFATC4, NFKB1, NFYA, NOL12, NPHP4, NPRL2, NPY2R, NXPH3, ONECUT1, OXA1L, P2RY14, PAX5, PCCB, PCLAF, PCNT, PDCD1, PHKB, PKLR, PLCL1, PLXNC1, PNOC, POU6F1, PPP1R1A, PPP2R1B, PRELP, PRF1, PRG2, PRMT2, PRTN3, PSG11, PSMB5, PSMD10, PTCRA, PTGDR, PTGER1, PTGER3, PTGES3, PTGIR, PTN, PTTG1IP, PVRIG, QPCT, RASA2, RBMS1, RHAG, ROBO4, RPL14, RUFY1, RUNX1, RUNX3, S100A12, S100A14, SELE, SFN, SH2D1A, SIGLEC6, SIGLEC8, SIRPG, SKI, SLC12A3, SLC25A44, SLC31A1, SLC35A2, SLC6A12, SMCP, SNRPC, SNRPD1, SOX15, SOX18, SP140, SPIB, SRC, SSR1, SSR4, STAB1, STMN4, STXBP2, SYPL1, TACR1, TBCC, TBX21, TBX4, TESK1, TMEM40, TMEM70, TNFRSF13B, TNFRSF8, TNFSF18, TNFSF8, TNNI1, TPO, TPSAB1, TRAF3, TREM1, TRPM6, TSPO, TUBB1, TUFT1, UBAP2, UBE2G1, UBE4A, UCP3, UMPS, UPK3A, USP36, VN1R1, VPREB1, VPS52, VPS54, WRAP53, XCL1, YIF1A, ZAP70, ZBP1, ZMYM3, ZMYND11, ZNF221

Column: advancesADV2021006410-suppl2.xlsx-Table_S9-Unnamed_11
Caption: Click here for additional data file
Genes (334): ADAM12, ADAMTS8, ADAMTSL2, ADIPOQ, AIMP2, ALDH1A1, ALDH1A2, ALDH3A2, ALDOB, AMBP, APOF, ARHGEF15, ARL4C, ARPP21, ART1, ATP5F1C, ATP6V0A1, ATXN7, BAD, BAG2, BAIAP3, BANP, C1QA, C3AR1, CA1, CA7, CABIN1, CACNA1A, CACNA1S, CACNB1, CAMP, CANX, CAPN2, CAV1, CBR3, CCL17, CCL22, CCL23, CCL24, CCNA2, CCR1, CCR2, CCR3, CCR7, CCR8, CCR9, CCT6A, CD180, CD1C, CD1E, CD2, CD209, CD22, CD27, CD28, CD2AP, CD33, CD34, CD37, CD4, CD48, CD63, CD72, CD79A, CD79B, CD84, CD8A, CD96, CDC14A, CDC25C, CDC27, CDC50B, CDH18, CDK1, CENPA, CETN2, CETP, CFP, CHN1, CILP, CIRBP, CLCN5, CLDN4, CLEC10A, CLEC1B, CNN1, COL10A1, COL14A1, COL1A2, COL6A2, COLEC10, COPB1, COQ3, COX4I1, COX5B, COX7C, CRHBP, CRY2, CRYBB1, CSF1, CSF1R, CSN1S1, CSNK1A1, CSNK1G3, CTSG, CTSW, CUEDC2, CUX2, CXCR6, CYC1, CYP19A1, DAB1, DDX47, DENND1A, DES, DNTT, DRP2, DSC1, DSG3, DUT, DYNC1LI2, EBF2, EFNB3, EIF2B2, ELK1, EMCN, ENO1, ERG, ETV3, F3, FBXL5, FCER1A, FCER2, FCGR3B, FGF7, FGFBP1, FKTN, FLT3, FOXI1, FOXP3, FPR3, FSCN2, GGA2, GGCX, GIMAP4, GIPR, GJB3, GJB5, GLB1, GOLGA4, GOLGB1, GP5, GPD1, GPR4, GPX7, GYG1, GZMB, GZMH, GZMM, H2AX, H2BC17, HAMP, HAND2, HBB, HDC, HDLBP, HIVEP3, HMOX2, HNRNPA2B1, HOXA3, HOXB9, HP, HRH4, HS3ST2, HSF4, HTR1B, IDUA, IFNG, IL18RAP, IL1A, IL5RA, INTS5, IPO5, IRF4, ISLR, KCNA2, KCNMB1, KDELR2, KDM6B, KDR, KIF22, KLF1, KLRB1, KLRD1, KRT19, KRT2, KRT6B, KRT7, KRTAP1-1, LAG3, LAMA3, LAPTM4B, LILRA1, LILRA2, LILRA5, LILRB4, LMTK2, LRRFIP1, LYL1, MAB21L2, MAN2C1, MAPK1, MCF2L2, MEN1, MFAP3, MLF2, MLH1, MMP17, MMP3, MMRN1, MMRN2, MORF4L2, MPO, MTRF1, MYBPC2, MYBPH, MYCT1, MYL1, MYL4, MYOC, NCAN, NCKAP1L, NFRKB, NFYA, NPAT, NUP98, OLIG2, P2RY13, PADI4, PARP11, PDCD1, PFN2, PGK1, PHKB, PIR, PLCG1, PLP2, PLS3, PLXDC1, PLXNB3, PMFBP1, PNOC, POLE2, POU6F1, PPP2R1B, PRG2, PRMT2, PTCRA, PTEN, PTGDR, PTGER3, PTTG1IP, PYHIN1, RAB7A, RAD50, RAG2, RALA, RASSF7, RBL2, RER1, RFX2, RGS1, RGS11, RIC8A, RNF113A, RNGTT, RNPEPL1, RNPS1, ROBO4, RYR3, S100A12, S100A14, S1PR2, SACM1L, SCRG1, SDAD1, SGCG, SIGLEC6, SLC10A3, SLC11A1, SLC31A1, SLC38A7, SLC45A2, SLC5A2, SLC6A13, SMC6, SNPH, SNX5, SON, SORCS3, SPIB, SPINT1, SPINT2, STAG3, SURF2, TAF6, TEK, THOP1, TKTL1, TLL2, TMEM11, TNC, TNFSF18, TNNT2, TNP2, TNPO3, TP53TG5, TPO, TPP1, TRAT1, TSHR, TUBB1, TYR, UBE2G1, UBE2I, VENTX, VPREB1, VPREB3, WDFY3, ZBTB32, ZMYM4, ZNF221, ZNF3, ZNRF4

Column: advancesADV2021006410-suppl2.xlsx-Table_S9-Unnamed_12
Caption: Click here for additional data file
Genes (319): ABCA6, ABCC2, ABTB2, ADIPOQ, AIMP1, ALDOB, AMBP, ANPEP, AP1M2, AP4E1, APCS, APOF, ART3, ATG2B, ATP5MC1, BAIAP3, BPI, BUB3, C1QB, CA8, CABP5, CACNA1C, CACNA1S, CACNB1, CACNB2, CACNG1, CALR, CAMLG, CANX, CAPN3, CAV1, CCDC88A, CCKAR, CCL18, CCN4, CCNB1, CCR1, CCR6, CCR8, CD163, CD19, CD209, CD226, CD244, CD33, CD36, CD3D, CD40LG, CD5, CD63, CD72, CD79A, CD79B, CD8B, CDC123, CDC25C, CDH15, CELSR3, CENPA, CEPT1, CETP, CHAF1B, CHEK1, CHIT1, CILP, CLEC10A, CLEC1A, CLEC4A, CLU, COG2, COL10A1, COL19A1, COL1A1, COL3A1, COL5A3, COL8A2, COLEC10, COMP, COX15, COX5B, COX7A1, COX8A, CPA3, CRTAM, CRYGD, CSF1, CSF1R, CSF2RB, CSNK1G3, CSNK2A2, CTLA4, CTNNA1, CTNNBL1, CTRB2, CUL1, CUX2, CXCL9, CXCR2, CXCR6, CYBB, CYP19A1, DAGLA, DAZL, DDX3X, DHX9, DIPK2B, DOC2B, DPEP2, DPF3, DPT, DRC4, DSP, DYNLT1, EIF4E2, EMILIN1, ENTPD1, EPB42, EPHA1, ESR2, ETV3, FANCA, FARP2, FBXL5, FCER1A, FCRL2, FDPS, FDX1, FKBP15, FLNB, FLT3, FOXC2, FOXP3, FPR2, FPR3, FTO, GFRA2, GGCX, GJB5, GLT8D1, GLUD1, GMFB, GMIP, GNA15, GNAS, GPR15, GPR183, GRIA1, GRIK3, GRIN1, GZMA, GZMH, H2BC17, H3C1, H3C3, HADHB, HAND2, HDLBP, HIC1, HLA-DOA, HMBS, HMOX2, HNRNPL, HOXA11, HOXA3, HOXD10, HPGDS, HRH2, HSPB7, HTR1B, HTR2B, ICOS, IER3, IGF2BP3, IGLL1, IL16, INSL3, IPCEF1, IPO5, IRF6, ISLR, ITIH4, JAK3, KCNN3, KDR, KIFC1, KIRREL1, KRT17, LAD1, LAG3, LAIR2, LAMB3, LAMP1, LILRB2, LMTK1, LRRC36, LTF, LTK, LY9, LYVE1, MAPK12, MBD4, MCF2L2, MGAT2, MGAT5, MGST3, MINPP1, MMRN2, MPHOSPH6, MPO, MRTFA, MS4A3, MYCT1, MYF5, MYH2, MYL12B, MYL2, MYOG, MYOM1, NCKAP1L, NCR1, NDUFA1, NDUFA8, NEK1, NFATC4, NFRKB, NT5C, OSM, P2RY13, PAK2, PCNT, PDCD10, PI3, PKLR, PLCG1, PLCL1, PLXDC1, PNOC, POLDIP3, POMP, PRELP, PREPL, PRF1, PRG2, PRKAG1, PRL, PRMT2, PRMT5, PRTN3, PSD, PSMA6, PTGDR, PTGER3, PTP4A2, PTPN4, PTPRCAP, PWP1, RAPGEF6, REM1, RGS13, RHAG, RNASE2, RNF7, ROBO4, RRP1B, RYR3, SARDH, SDS, SERPINB10, SH2D1A, SHQ1, SIGLEC6, SIGLEC8, SKI, SLAMF1, SLC19A1, SLC4A1, SLC9A5, SLCO5A1, SNX2, SPAG8, SSR4, TACSTD2, TAF15, TBC1D5, TBX4, TCEAL4, TGM5, THBD, TIE1, TLR7, TNC, TNFRSF13B, TNFSF11, TNFSF18, TPO, TPSAB1, TRADD, TRAF3, TREM1, TSHB, TSPAN13, TSPAN32, TTLL5, TXNL4A, TYRP1, UAP1L1, UBE2G1, UBE2I, UBE2L3, UTP20, VCAN, VENTX, VPREB1, VPREB3, XPO7, ZBTB32, ZMYND11, ZNF221, ZNF282
